Source: Rummagene, which extracts columns of genes from supplementary tables. Genes are given as human symbols even where the study used another organism, and not in the table's order.

Genes (31): CCL5 CCL2 IGFBP6 IL15RA CCL18 IL20RA CCL25 CXCL9 CCL11 DPP4 IL10RB ITGAM VASN CSF1 TSLP CD59 MEGF9 F7 MBL2 CHL1 LILRB2 IL18 MMP10 CST3 CD274 FAP ANG NCAM1 APOM SLAMF1 AOC3
Column: 12974_2021_Article_2157.nxml--Protein
Caption: The top 10 most predictive proteins identified by each model are shown in Table **2**  Proteins with strongest predictive value for infarct volume or edema volume based on location of blood sample. For directionality, if the relationship is positive, higher expression levels of that protein is associated with higher infarct/edema volume. If the relationship is negative, higher levels of that protein are associated with lower infarct/edema volume. Included in the table are R2 values for each predictive modelSystemic blood and infarct volume R2=0.7551APOMMMP10DPP4CST3IL10RBAOC3CXCL9VASNIL20RAIL18Intracranial blood and infarct volume R2=0.6665SLAMF1CCL18NCAM1LILRB2CD59IGFBP6ANGMEGF9MCP1ITGAMSystemic blood and edema volume R2=0.6396NT3PDL1CCL5CHL1CCL25Intracranial blood and edema volume R2=0.6564FAPTSLPF7MBL2CSF1CCL11IL15RA

Genes (33): SLAMF1 CSF1 NCAM1 ANG CD274 MBL2 IL18 CST3 CCL2 CCL18 IGFBP6 IL15RA APOM CXCL9 FAP CCL25 LILRB2 MMP10 IL10RB CHL1 ITGAM VCAM1 TSLP AOC3 IL20RA VASN DPP4 CCL5 SORT1 CD59 F7 MEGF9 CCL11
Column: 12974_2021_2157_MOESM1_ESM.docx-0-Protein
Caption: functions are directly extracted from Olink and STRING and are provided in Supplemental Table **1**  Additional file 1. Supplemental Table 1: List of all proteins by abbreviation and full name along with synopsis of each protein’s function taken directly from STRING

Paper: PMC8111916
